Paper: PMC6657044 (part 3 of 3)
Gene lists read by software from the paper's tables and supplementary files (Rummagene). Names were converted to human gene symbols, whatever the organism studied; row order is not kept.

Column: 12920_2019_542_MOESM2_ESM.xlsx-S7-gene
Caption: theoretically identical. The relative distributions of mutations per gene can be seen in Fig. **2**  Tables S1-S9. (XLSX 1175 kb)
Genes (114): FCRL6, TNFSF18, ENDOV, DHRS4, DPEP2, NIPSNAP3B, TOGARAM2, TRIM22, ABCA13, FCRL3, GASK1B, IL33, FCRL2, CEP164, MYOM3, FUT2, C5orf34, MMP1, SELENBP1, PLEKHG5, SHQ1, ADGRE2, GNLY, PMPCA, DOCK1, AKR1C3, PLCD4, LIMS1, ZRANB3, IQGAP3, PUSL1, CLEC4A, MST1R, SCRN2, MMRN1, UNC50, AOX1, MNDA, SLC39A5, IFIH1, VNN2, METTL2B, FAM151B, CES3, RNFT1, PYHIN1, MIB2, STOX1, CLEC11A, CCDC191, DDX10, MAP9, CATSPERG, EPS8L2, TRIB3, AVPI1, ACOT11, MLF1, NLRP12, BCL2L12, ACSM3, ARHGEF25, RPUSD1, P3H1, SUSD1, CGN, CYP4F12, PLOD1, APOC3, AGMAT, MYOM2, RNF32, ABCC11, KBTBD12, CPM, ADGRE3, GCA, ZNF277, IGHMBP2, KCNK17, MYBPC2, NMRAL1, TRIT1, OTULINL, BRCA2, QPCT, ADCY4, EXOC3L1, ELP2, ABHD14B, PCSK9, NLRP14, ABCA10, BHMT2, IL17RC, SPEF2, ZCCHC4, CLEC9A, CYP2C19, IFT122, AMPD1, TCHP, IGFBPL1, GRAMD1A, ATP2C2, CHI3L2, GAA, AGMO, DGAT2, MYOF, DCLRE1A, FASTKD1, RORC, CROCC

Column: 12920_2019_542_MOESM2_ESM.xlsx-S8-gene
Caption: theoretically identical. The relative distributions of mutations per gene can be seen in Fig. **2**  Tables S1-S9. (XLSX 1175 kb)
Genes (9): ADCY4, ACSM3, APOC3, AGMO, PCSK9, GAA, PLCD4, DGAT2, ACOT11

Column: 12920_2019_542_MOESM2_ESM.xlsx-S9-Gene_Symbol
Caption: theoretically identical. The relative distributions of mutations per gene can be seen in Fig. **2**  Tables S1-S9. (XLSX 1175 kb)
Genes (7): APOC3, SLC39A5, PCK2, NMRAL1, SCRN2, ABHD14B, MRM3
